Paper: PMC12778355
Source: Rummagene, which extracts columns of genes from supplementary tables. Genes are given as human symbols even where the study used another organism, and not in the table's order.

Column: NIHMS1765887-supplement-5.xlsx-human_GO_stemness-ensembl_gene_id
Genes (853): SPEM1, ZSCAN2, DRC9, SPATA31E1, TCIRG1, ZFP36L1, PCDH11Y, CDK6, PSMB8, CYP26B1, TSPY10, CYLC2, BRD2, BMAL1, TMEM119, AZIN2, LMO2, CCR2, UFL1, TDRD5, SETD1A, ACKR3, LYL1, SEPTIN12, USP42, HOXA10, CNBD2, PHF10, MST1, AR, OVOL1, EIF4ENIF1, CRIPTO, ATXN1L, ZC3H13, MAEL, POLR2D, FANCC, CD19, FSTL1, STRBP, CADM1, RBM24, ODF2, PHF5A, YJEFN3, RNF151, CATSPER4, PTPRC, PGM3, ASF1B, BCL2L2-PABPN1, TXNDC2, SPMAP2, CIB1, CRKL, INSM1, PSMA3, CATSPERZ, MEOX1, ZBTB16, SPATA20, SPI1, XRN2, ZMYND15, OR7C1, PSME3, OCIAD1, DNMT3A, SPO11, EIF5A2, SPA17, ASCL2, TBATA, OAZ3, PATZ1, POLR2K, AGFG1, TDRD12, ESR1, PSMD9, TAL1, PAFAH1B1, PSMB4, CALR, RUNX2, HNRNPU, BATF, GLIS2, PSMC6, ACTL6A, EVI2B, LTBP3, TRIM8, SLC22A16, CATSPER2, DAZ4, CCDC169-SOHLH2, ACSBG2, USP9Y, EPHB1, SKIL, IFT25, PLD6, TMEM14B, NUDT21, CCN3, PSMB10, PSMD1, SYCP1, SPATA31D4, SEPTIN4, TNP2, CNR1, HMGB2, RNF17, SS18, SIAH1, PSMA2, CNOT2, PUM1, RFX2, CUL3, RIMBP3B, RIMBP3, PSMA7, CIMAP1A, TDRP, MYC, WDR43, H1-8, EIF4E, SIRT1, TESK2, MYCBPAP, AXL, PSMD12, SPATA46, PLA2G2A, SLC39A5, SLC4A2, NOG, SMAD3, TP63, SPATA31D1, SNRPA1, WNT7A, VPS72, PSMB3, PSMD14, CATSPERD, PRM3, TBC1D20, DHX36, GPX4, MED30, OSR1, CLDN11, ATP1A4, INSL3, BRME1, SMARCC2, PARP11, CFAP157, PAFAH1B2, SGPL1, KLHL10, EPOP, POLR2G, TSSK1B, TESMIN, GATA3, PHF19, PHC2, PRRX1, ODF4, RPGRIP1, DIS3L2, MED12, SKI, ZFP41, AFG2A, IFT81, SOX6, GGT1, SLC9C1, MORN2, SPANXA1, CDY1B, ZNF35, RBPJ, SH2B3, CATSPERB, ETV5, PSMD3, SOX8, KLF10, PSMC4, TPGS1, EPHA1, GAS6, MED14, NLE1, NME8, SRF, SP3, SCMH1, PCYT1B, DDX6, MED7, HSPA2, DPCD, ERCC1, FOXJ1, TOPAZ1, SHC4, PMCH, MEI4, MSH4, MAK, FAM50A, LOXL2, PSMA5, POLR2F, SPRED1, LGR4, DLL1, HOXA11, SIX2, JARID2, VEGFC, CDC25C, MFAP5, TCF3, GBA1, PMFBP1, SOX10, CDK16, SEPTIN6, SOD1, NSUN2, BRCA2, SPRED2, TRNP1, CYLC1, ZIC3, YAP1, JAM3, CFAP54, DDX25, ADAD1, FOXO4, AGO3, YTHDC2, AURKC, SYCE3, HESX1, PSMD4, PSME2, MYB, PSMC3, RGN, TCP11, PRDX4, ARMC2, LIMK2, OSM, RGS2, CNOT1, HOXA9, CETN2, PDCD2, GPM6A, WIPF3, CNOT3, RUNX1, TARBP2, SOX9, ASZ1, KASH5, KDM3A, RUVBL1, PSME1, RPL39L, HSF2BP, RBMY1F, SPATA31A3, KHDRBS1, SPATA16, MSI2, TACSTD2, FKBP6, YY1, HOOK3, THPO, CCNE1, HERC4, ASPM, IMMP2L, SEPTIN2, SSTR2, SFRP1, TBX3, WNT3, PSMF1, HES5, ADCY10, CDK2AP2, ZNF281, PSMD2, FSTL3, SLC26A8, NPHP1, PAX2, PROK2, CTC1, PSMB7, RBMY1B, CRTAP, TPPP2, SEPTIN7, TSNAX, LDB2, KITLG, FEZF2, CDY2B, POU5F1, C14orf39, VCX, PSMD11, TNP1, MSX1, NR2C2, GJB3, SPMIP6, SP7, ARID4A, SMARCA4, FGFR2, PCM1, CTSV, CREB3L4, CHD5, GLI1, PSMC1, REST, MMP24, CCNYL1, LMO1, MEA1, PSMD5, PSMC2, LARP7, BRIP1, NUP62, ADAR, CSNK2A2, POLR2H, NAP1L2, KDF1, PAFAH1B3, SIX3, POLR2B, CDX2, CUL4A, MCPH1, ROPN1B, HERPUD2, DUSP13B, DDX4, PSMC5, PTTG1, MNS1, TEAD4, NLRP14, CXCR4, SPAG8, MLLT3, CTR9, PIAS1, APOB, PSMD8, METTL14, TAFA1, IFTAP, TAF4B, DAZ1, KIFC1, PRM1, HOATZ, PAF1, TXNRD3, OVOL2, GORASP2, NCOA3, RNF43, SMARCC1, STRA8, PRKAG1, MYBL1, SPATA6, GATA4, NR0B1, HSPA9, GPRASP2, TET1, ADCYAP1R1, NKAPL, PIWIL3, PSMD10, MELK, GGT7, POLR2L, TP73, PAX5, NFE2L2, PSME4, PAIP2, MEIS1, TERT, TCFL5, SOX4, PRM2, CALR3, BCL2L11, HOOK1, ITCH, E2F1, PWP1, SPATA31A7, PAX8, BPY2B, SPATA24, FGF4, MED28, SPATA31A1, ACTR1A, PDGFRA, HMGA2, ZNF296, FGF10, DPY19L2, SOHLH2, SHCBP1L, PELO, SUN1, ATRX, ZGLP1, CDYL, ZNF541, ZFP36L2, GALNTL5, LRGUK, ZHX2, ARMCX1, IGF1, LEO1, FOXD3, TP53, CTNNB1, STAT3, CITED1, SOX18, SPAG4, CDK12, SMAD4, SETD2, SPATA19, LSM1, NF2, ADAMTS2, ELL3, FER, RIF1, BCL2L1, SMARCD3, SRRT, BRAF, PIM1, SPATA6L, ACVR2A, ABL1, GAL3ST1, TTC21A, LIN28A, NR2E1, WWTR1, TBPL1, ATP2B4, SPATA32, KRT18, EZH2, UTP14C, KDM1A, FOXP1, TCF12, TMEM203, SPACA1, NIPBL, CCDC136, DMC1, PSMB6, SMARCB1, AP3B1, PRSS21, BCL2L2, TSPAN8, ELAVL1, PSMA1, MECOM, ARID1A, RNF114, PTN, BRDT, PIWIL2, RBMY1J, YTHDF2, MALT1, GGN, SAV1, PRKDC, WDR33, NEUROG3, ZNF706, SALL1, LPCAT3, PCDHGA4, RAI14, CNTD1, IGF2R, VIPAS39, DAZ2, PLEKHA1, ANKRD49, TSPY1, SOX21, CREM, PADI4, CDY1, ODF1, JAG1, BCAP31, CLOCK, SSTR3, HORMAD1, PSMA6, CDY2A, KDM5A, CCNA1, SPATA31A5, STK11, JAG2, PSMB9, MORC1, DAZ3, ARIH2, PBX1, GOT1, TEX19, EFCAB9, DAZL, KLF4, TRIM27, SPATA31A6, CEP131, MEIOC, DBN1, EMCN, BMPR1A, MED27, H1-1, PROX1, B4GALNT1, KAT7, H3-3A, SMC5, BCL9L, GATA1, EIF2AK2, LIF, TAF7L, BIRC3, CATSPER1, HIPK1, GNL3, TBC1D21, METTL3, TSNAXIP1, WNT1, BAX, CCNI, ZNRF3, MED21, MROH2B, SPATC1L, MEIG1, SPOCD1, FERMT2, NDRG3, TEX15, FGF2, BCL9, MAS1, NOTCH2, BPY2, MLH1, H2AX, NODAL, LMBR1L, SFMBT1, METTL5, FOXA3, RTF1, OCIAD2, PSMB2, PRKACG, REC8, ZNF503, BAG6, RARA, SMC3, PIWIL1, TSSK3, BAD, SHISA6, HES1, PSMD6, SALL4, SCRG1, ING2, CNTRL, SMO, NBEA, PSMA4, TAFA3, HOXB4, GGNBP2, ATAT1, SUN5, FZD1, SPATA31D3, EXT1, MGAT4D, ZCWPW1, WFDC2, TDRD1, FZD7, DPPA4, BNC1, PRDM15, GDNF, UBR2, SETD6, NPAP1, HNRNPD, DNMT3L, SYNE1, PDX1, SETX, TSPY2, KIT, LIG4, TSSK2, TDRD9, ADGRG1, MERTK, POLR2C, GAMT, A2M, WNT5A, DNAJA1, TXNDC8, SLCO4C1, SFRP2, TAF6L, GOLGA3, GPLD1, BCL2L10, CCDC63, WNT2B, SPATA9, BCL6, IGF2BP1, POU4F2, TRIM71, POLR2E, ACOX1, SLC2A14, SYK, BTBD18, POLR2J, RAD23B, ADAM28, YBX2, SMC1A, TSSK4, TESK1, ERCC2, TYRO3, ROS1, KMT2A, WNT10B, WNT7B, MYCBP, SMAD2, ABCB1, ACE, GTSF1, HSF2, MYCT1, CDKN2A, CD34, BMP7, GMCL2, PUS7, SMARCE1, UBE2B, TAF5L, TSPY4, SMARCD1, PCDHGA9, FBLN1, CCDC87, RACGAP1, SOX17, TSGA10, CATSPER3, CCNB1, MEIOSIN, TBP, PSMD13, IHO1, TEAD2, TSPY8, LDB1, PSMB1, POLR2I, RAF1, GHSR, YBX3, CDH2, FEZF1, ZNF628, PRDM14, FERMT1, NDC1, SPATA25, UBAP2L, DEFB118, XRCC5, EPCAM, SERPINA5, GMCL1, TRIP13, SPANXA2, WDR48, SBF1, H1-7, ZFX, CFAP69, CDK13, RIMBP3C, SART3, ADAM18, SPAG11B, PSMB5, H1-6, TGFB2, BCHE, RAD21L1, DNM2, PSMD7, BCL11B, HOXB3, KRT9, SSTR1, ETV6, FOXC1, KATNAL1, SPEF2, SOHLH1, CCIN, TEK, CELF3, WNT3A, MTF2, GATA2, TGFBR3, TDRD7, HOXA7, ZNF358, CATSPERG, TUT4, TRIM6, RAD51C, NES, TDRD6, IFT20, N4BP2L2, GJA1, ALKBH5, DEDD, ORC3, ADAM10, JAM2, CABS1, LBH, LRRK2, NOTCH1, CBFB, LRP5, PDILT, DZIP1, TDRKH, WNT9B, PSMA8, ZSCAN10, PIWIL4, BPY2C, KAT2A, M1AP, PSMB11, SMARCA2, NANOG, NANOS3, DMRT1, SEM1, SHH, KDM2B, SOX11, ADGRG2, NME5, ADAM29, ESRRB, SOX2, CDC73, BOLL, TSPY3, FSHR, FANCD2, NANOS2, SOX5, INPP5B, RPL10L, MOV10L1, TSSK6, DAZAP1, SPATA2, IFT27, GGT5, PGAM2, RHBDD1, FBXO5

Column: NIHMS1765887-supplement-5.xlsx-human_GO_stemness-hgnc_symbol
Genes (853): NANOS3, LGR4, PRDX4, RBM24, TBC1D20, LBH, BCHE, FOXC1, SART3, CFAP157, TEAD4, RIF1, SPATA6, KDM3A, TBPL1, GPRASP2, NLE1, ODF4, ZFP36L1, PWP1, KRT18, SPATA31A6, RACGAP1, HOATZ, NANOG, PRM1, SALL4, FANCC, JARID2, SSTR3, FOXD3, SUN5, SPAG11B, RAF1, SOX9, DBN1, H1-7, ZFP41, TCF12, PSMB3, GHSR, PAX5, MMP24, ACVR2A, PDX1, CDK13, AXL, GAS6, LEO1, NLRP14, EPHA1, TDRD5, IFT25, N4BP2L2, HSPA2, NOG, UFL1, PBX1, SS18, ADAMTS2, PTTG1, SPATA31A7, SPANXA1, SOX11, SYNE1, FGF10, RBPJ, GGT1, SBF1, PCDHGA9, SIRT1, DAZL, PSMB4, WNT3, POLR2L, PRKACG, GTSF1, SEPTIN7, KITLG, JAM2, CTSV, SCMH1, VCX, BPY2C, WIPF3, ADGRG2, CITED1, RIMBP3, ADAR, GOLGA3, M1AP, A2M, LOC102724197, MFAP5, YBX2, CXCR4, PAFAH1B1, TNP2, STK11, MCPH1, RUNX2, POLR2C, PSMD4, BRDT, ADGRG1, SPATA46, MEIOSIN, MAK, C14orf39, BCL6, WNT5A, PSMD12, NAP1L2, SOHLH1, CYLC2, SPATA32, MEA1, SPATA2, RPL10L, MGAT4D, CDH2, WDR48, TET1, SLC39A5, NUDT21, H1-6, SOX5, UTP14C, ROPN1B, LARP7, PSMD11, RFX2, GMCL2, IFT81, ZFP36L2, PIAS1, SPRED2, ABL1, SETD1A, SMARCA2, REC8, ATXN1L, SPATA25, TSPY2, HOXA7, MAS1, KIT, PSMD3, GJB3, ROS1, MED7, PIWIL1, FOXP1, APOB, IFT20, PSME4, BCL2L10, BRCA2, KRT9, TEAD2, RPL39L, TTC21A, PSMC3, GDNF, DIS3L2, HESX1, LMBR1L, SRRT, SMAD4, BPY2, KAT2A, HNRNPD, PLA2G2A, MEI4, ZNRF3, CTR9, SPATA31D4, TOPAZ1, PRSS21, ZNF281, SOX17, CRTAP, SPATA19, TSGA10, ADAM28, SCRG1, RAD23B, SEPTIN12, CABS1, STRBP, PRKAG1, CYLC1, PELO, ZMYND15, CIMAP1A, ZC3H13, MYB, E2F1, PSMC4, PSMD7, CEP131, AURKC, PSME2, MAEL, ASPM, SNRPA1, SLC2A14, PCDHGA4, TGFBR3, TSPY3, TMEM14B, MLH1, BIRC3, DAZ4, PDILT, HSF2, SIAH1, TSPY4, PAFAH1B2, MNS1, B4GALNT1, HOXB4, BCL2L1, SPOCD1, PRM2, PDCD2, DAZ1, CATSPERD, DAZ2, PTN, MLLT3, JAG1, CELF3, KLF10, YTHDF2, POLR2K, OCIAD1, ZSCAN10, SMC3, SP7, PSMA6, CCR2, MSH4, HOOK1, DAZ3, GORASP2, CCDC169-SOHLH2, PSMB5, ALKBH5, TXNDC8, PSMA5, RIMBP3C, GGNBP2, ZFX, DLL1, MEIS1, PAF1, GGT7, FER, IGF1, SPATA31A1, ZNF35, TRIM27, SPATA16, PCDH11Y, ARMC2, CD34, WNT10B, ADCYAP1R1, IFT27, ITCH, PMCH, NBEA, ZHX2, TSNAXIP1, FKBP6, POLR2B, ACTR1A, SPAG8, SLC22A16, LRRK2, CDC25C, TAF7L, NOTCH1, PSMB11, H3-3A, TCFL5, FERMT1, SHH, TXNDC2, RBMY1J, PSMD10, CCNE1, TDRD9, ATP2B4, INSL3, NANOS2, TSNAX, PSME1, DEFB118, LOXL2, BPY2B, NPHP1, BMPR1A, PATZ1, MYCT1, WNT7B, NKAPL, MED28, SAV1, TAF4B, PSMA2, TEK, CCDC136, CATSPER1, PSMD2, EIF4E, PHF19, GATA2, BRAF, FZD1, TSPY10, PIWIL4, SMC5, UBR2, FSTL1, TPPP2, TCP11, LIG4, ETV5, KMT2A, AP3B1, SPATA31A5, LIN28A, FOXA3, DRC9, TESK1, BNC1, RNF114, CATSPER3, TSPAN8, CADM1, CNOT3, SPATA31D1, PSMD5, H2AX, TP73, KATNAL1, CDY2B, SPATA31A3, MYCBPAP, CATSPERZ, POU4F2, MYCBP, TP63, RAI14, MORN2, SPMAP2, MSI2, ZCWPW1, SMARCE1, RGN, PTPRC, RPGRIP1, EMCN, MEIOC, SETD6, LDB2, TDRD1, USP42, NME8, PSMA3, SLC9C1, ODF2, TSPY8, BAX, BRME1, SMARCD1, GOT1, SPATA6L, TAFA1, TAFA3, PHC2, ATAT1, GPLD1, TARBP2, ANKRD49, TSSK1B, PSMB2, TRIM71, PSMB10, DNMT3L, SFMBT1, DHX36, EIF4ENIF1, KDM5A, ZNF358, SPI1, ZSCAN2, TP53, RARA, CYP26B1, NCOA3, SOHLH2, ESR1, PLD6, CDY2A, BOLL, NSUN2, TSPY1, WDR43, SERPINA5, TSSK6, DEDD, FBLN1, BMP7, SOX21, HOXA10, PAX8, GAMT, STAT3, ACSBG2, RIMBP3B, CALR3, SLC4A2, LPCAT3, SOD1, IHO1, MECOM, MED21, PSMA4, PSMD9, KAT7, FOXJ1, SMARCB1, TBX3, TNP1, ACOX1, NES, ARID1A, CNTRL, TAL1, TRNP1, PUS7, OCIAD2, PSMC5, DPCD, FSHR, HIPK1, HMGA2, CNR1, THPO, WNT9B, BCL2L11, KDM1A, SHC4, EPHB1, RAD51C, ZNF296, TEX15, TESK2, EZH2, INSM1, CFAP69, CALR, CUL3, ZGLP1, PGAM2, PIWIL2, ERCC1, JAM3, H1-8, ACE, GATA1, SETX, RUVBL1, SYCP1, PSMD1, STRA8, SPANXA2, AGO3, ERCC2, TDRD7, TSSK3, PSMD6, HMGB2, SRF, ZBTB16, KLHL10, PSMD8, CDK2AP2, SPATC1L, PSMC2, DNAJA1, CUL4A, SSTR1, PRKDC, SYCE3, WFDC2, DPPA4, HES1, SPAG4, DNMT3A, SIX3, PIM1, MST1, EPOP, RBMY1F, PSMA7, CCIN, PSMF1, NF2, YY1, ADAM10, FBXO5, METTL14, SOX2, SOX6, ORC3, HOXA11, XRCC5, VPS72, SH2B3, LDB1, CREM, TAF5L, PSMB8, MERTK, BATF, RUNX1, GAL3ST1, ABCB1, SLCO4C1, CBFB, CDK12, NEUROG3, CNBD2, SYK, IFTAP, FZD7, ESRRB, OR7C1, MEIG1, PSMB6, ZNF541, PSMB1, PADI4, SOX4, CCDC87, SPMIP6, GJA1, TRIM8, DAZAP1, MED14, OSR1, WDR33, REST, FANCD2, SMAD3, CDKN2A, SP3, NR2C2, CATSPERB, SETD2, CLOCK, MTF2, HORMAD1, PSME3, CCNB1, SMARCA4, CCDC63, GATA4, WNT7A, SIX2, RNF151, ARID4A, POLR2E, ZNF503, CDY1, XRN2, PROX1, RNF17, PSMA1, MALT1, TACSTD2, TSSK4, SPRED1, POLR2I, ADAD1, MOV10L1, PDGFRA, FGFR2, TGFB2, PRDM14, LTBP3, HOXB3, HSF2BP, FGF2, AFG2A, NR0B1, FSTL3, OSM, H1-1, SPATA24, SMARCC1, CCN3, DZIP1, CCNA1, AR, TUT4, SLC26A8, MROH2B, HNRNPU, HERPUD2, SSTR2, DMRT1, ZIC3, DPY19L2, SOX8, BTBD18, BCL9, PSMC6, SPO11, CLDN11, NUP62, ING2, CDC73, SGPL1, TEX19, PSMD13, SALL1, HERC4, DDX4, CDYL, CDX2, OVOL2, PIWIL3, BAG6, POU5F1, CDK6, GBA1, GATA3, ATP1A4, ADAM18, HOXA9, TXNRD3, AZIN2, PRM3, SEPTIN2, CREB3L4, SPATA31E1, PARP11, LYL1, LIMK2, MED27, CATSPERG, KIFC1, SPATA20, FERMT2, EVI2B, WNT2B, SPEM1, RGS2, TDRP, SEM1, EIF5A2, SMARCD3, SMC1A, TCIRG1, IMMP2L, LSM1, CNOT2, NPAP1, CATSPER4, GPX4, SEPTIN4, PSMA8, FAM50A, CNOT1, UBE2B, CDK16, POLR2J, KDF1, ATRX, PSMB9, ADCY10, TDRKH, BRIP1, ASZ1, FGF4, USP9Y, MORC1, HOOK3, YTHDC2, ACTL6A, EPCAM, SPEF2, LMO2, PUM1, CETN2, KLF4, MED12, MELK, CTNNB1, NR2E1, TCF3, GMCL1, SFRP2, FEZF1, TBP, BMAL1, POLR2G, METTL3, PAIP2, CDY1B, UBAP2L, YBX3, WNT3A, TESMIN, EFCAB9, RBMY1B, VEGFC, FOXO4, BCAP31, ASF1B, PMFBP1, SKIL, ODF1, SMARCC2, ZNF706, RAD21L1, ELL3, NODAL, OAZ3, TRIM6, ACKR3, ASCL2, BCL9L, ZNF628, MED30, PAFAH1B3, GNL3, CATSPER2, IGF2R, SMAD2, POLR2H, CTC1, MEOX1, PSMD14, AGFG1, TMEM119, TRIP13, OVOL1, HES5, NIPBL, SKI, EXT1, PSMC1, PAX2, SOX10, POLR2D, TMEM203, SMO, NDC1, ADAM29, SEPTIN6, BRD2, DDX25, WNT1, CD19, SHCBP1L, TYRO3, SFRP1, SHISA6, PGM3, KHDRBS1, DDX6, CSNK2A2, TAF6L, METTL5, GLIS2, ARIH2, YAP1, PROK2, GGT5, CCNI, LIF, PCYT1B, CRIPTO, VIPAS39, LRGUK, CHD5, DMC1, BCL2L2, CIB1, MYC, MYBL1, TBC1D21, SUN1, SOX18, TBATA, NFE2L2, CFAP54, NME5, MSX1, KDM2B, CNTD1, SPA17, GPM6A, RHBDD1, POLR2F, PSMB7, BCL11B, SPACA1, LMO1, CCNYL1, PLEKHA1, BAD, INPP5B, KASH5, WWTR1, HSPA9, RTF1, LRP5, TPGS1, CRKL, IGF2BP1, RNF43, EIF2AK2, PHF5A, JAG2, PCM1, GGN, GLI1, SPATA31D3, YJEFN3, TSSK2, GALNTL5, TDRD12, TERT, NDRG3, FEZF2, DNM2, TDRD6, ELAVL1, ETV6, ARMCX1, BCL2L2-PABPN1, SPATA9, NOTCH2, PHF10, PRRX1, PRDM15

Column: NIHMS1765887-supplement-5.xlsx-gene_order-Genes
Genes (781): SOHLH2, TGFB2, WDR43, DHX36, TDRKH, TESMIN, TACSTD2, RACGAP1, WNT3, CATSPERG, ZFX, WDR33, JAM3, ATXN1L, H3-3A, A2M, SEM1, TP73, NR0B1, WNT5A, SRF, TXNRD3, PSMA5, ZFP36L2, NME8, INSL3, DNM2, YJEFN3, NODAL, DAZ4, ADAM28, PSMB5, LRRK2, CATSPERD, POLR2G, GPX4, DDX6, SYCE3, MAEL, ACVR2A, ING2, BCL2L10, CXCR4, SPATA31A6, TBP, CTSV, PHF10, MGAT4D, TESK1, NLRP14, ASCL2, HERC4, BCHE, PSMC2, CDH2, PCYT1B, CDC25C, ZGLP1, SHC4, CTNNB1, MLH1, PSMD9, PGM3, SMO, RAD23B, TDRD9, CDC73, PSME2, YBX2, TAF4B, NFE2L2, PARP11, SS18, FERMT1, RBM24, PGAM2, PSMD6, HES1, PIM1, USP9Y, PAX5, APOB, FBLN1, PSMD13, CCN3, TRNP1, IFT25, FER, GLIS2, N4BP2L2, BRAF, ORC3, SHCBP1L, KATNAL1, CCDC169-SOHLH2, PTPRC, SMAD4, SLC9C1, UBAP2L, LEO1, ZC3H13, BRCA2, MEIOC, TRIM71, TBC1D20, DIS3L2, MELK, DPY19L2, LARP7, PSMB4, FZD7, CATSPER3, TCF12, EIF4E, BMPR1A, STRA8, RFX2, PLD6, ZHX2, FOXD3, TSGA10, SSTR1, EPCAM, ZNF541, WNT7B, THPO, BCL9L, OCIAD2, BCL2L1, KLF10, CCNYL1, REST, HORMAD1, NPAP1, SMARCA2, ZBTB16, LDB2, SEPTIN7, SOX4, PTTG1, TCIRG1, TBATA, SMARCD3, WNT10B, PSMB9, CEP131, DAZL, PRDX4, TDRD1, ACOX1, TSNAXIP1, CCIN, SLC39A5, GAL3ST1, TCFL5, FEZF1, FOXP1, SMARCC1, PSMB7, SMC1A, FOXA3, ANKRD49, CCDC136, UBE2B, TDRD12, MED27, LIG4, ETV6, SEPTIN4, SPATA6L, KLF4, PSMC3, RAI14, PRKAG1, MEA1, ZNF35, SLC4A2, SIRT1, HNRNPU, JAM2, RHBDD1, USP42, PSMB8, CNOT3, PIWIL1, SPRED2, SETD2, SFMBT1, PAX2, ZNF296, WNT2B, GATA1, PSMC5, BRD2, PUS7, PSMD5, CALR, ZCWPW1, NES, BRME1, KLHL10, TSSK3, ATRX, IHO1, SMARCD1, MNS1, HOXA7, RUNX2, EPOP, MYCT1, PSMC6, PMFBP1, REC8, CRIPTO, SKIL, GJB3, ZFP36L1, NSUN2, CADM1, SIX2, CD34, XRCC5, TEAD4, GGT1, PWP1, IFT20, HMGB2, PSMC1, SPMAP2, CNBD2, ZNF628, SPATA24, INPP5B, GGT7, ADGRG2, PSMF1, ROPN1B, PSMD1, HOATZ, ACKR3, FGF10, LOC102724197, BRDT, GORASP2, H2AX, FAM50A, BTBD18, CELF3, ELL3, MED7, PSME3, GAMT, PADI4, SALL1, POLR2B, AXL, FGF2, TCP11, AGFG1, SIAH1, PRKDC, HIPK1, PTN, SPI1, SOX21, TGFBR3, SOX11, DRC9, PAFAH1B2, CDK6, CFAP69, GGN, GATA4, YAP1, SP3, TBC1D21, DLL1, TCF3, KIFC1, TRIM8, SH2B3, CSNK2A2, TMEM119, TAF5L, MMP24, MSH4, LSM1, LPCAT3, FSTL1, SKI, BCL11B, SIX3, ALKBH5, ZNF503, JAG2, FANCD2, IGF1, GHSR, BCL2L2-PABPN1, ADAR, PDGFRA, MLLT3, DDX25, EIF2AK2, AGO3, SHH, AFG2A, NKAPL, KASH5, ACTR1A, SOX5, ARMCX1, LIF, POLR2J, BCL2L11, LIN28A, AP3B1, SETD1A, PAFAH1B3, CHD5, DAZ3, PSMA1, NOTCH1, TET1, CETN2, SPATC1L, KMT2A, NDRG3, MEIS1, TDRD5, PSMD14, GMCL2, SOX6, SUN1, ELAVL1, MED30, SNRPA1, HOXB3, NLE1, ACSBG2, RAF1, METTL5, RNF114, PIWIL2, PUM1, ACE, SSTR3, TSSK4, TSNAX, BMP7, ZNRF3, PHC2, TRIM6, MFAP5, POLR2D, EPHB1, CCNB1, PSMB1, CNOT2, RIMBP3C, ODF1, LBH, PMCH, SLC22A16, RPL39L, E2F1, KRT18, PSMD11, PRRX1, METTL3, RBPJ, TRIM27, TYRO3, PAFAH1B1, NPHP1, CABS1, ARIH2, SMAD2, POLR2L, CCDC87, FANCC, CALR3, FOXC1, FGF4, CUL4A, BCL2L2, IFT27, SLC26A8, NF2, TAL1, RTF1, KDM1A, POU5F1, PSMB2, DAZAP1, TDRP, ODF2, SOX17, OVOL1, PLA2G2A, TMEM203, GGNBP2, CFAP54, UBR2, SGPL1, SEPTIN6, CTC1, PAIP2, CNTRL, SP7, H1-6, BCL6, DAZ2, ZMYND15, KDM5A, PSMB6, GNL3, PSMD7, CDKN2A, LYL1, WWTR1, FSTL3, ZSCAN2, SPMIP6, MEOX1, PROX1, TRIP13, CNTD1, RIMBP3, EXT1, BIRC3, MED21, KITLG, FOXO4, IFTAP, B4GALNT1, SPATA32, TESK2, MSI2, CIB1, NANOG, CBFB, HMGA2, HOOK3, SALL4, STK11, POLR2F, SMARCB1, POLR2I, RPGRIP1, ARID4A, SYK, CATSPERZ, TDRD6, SBF1, TEX15, RNF151, DPPA4, UTP14C, ASZ1, STRBP, SOX10, PSMA4, WDR48, PSMA2, PSMD3, OCIAD1, TP63, PBX1, PIAS1, SPAG4, PCDHGA9, SPATA20, ADCY10, CDX2, MROH2B, SMARCE1, PATZ1, PRDM15, ARMC2, H1-1, PRDM14, PSMA3, DZIP1, GOT1, RUNX1, POLR2H, NME5, ARID1A, BAD, FOXJ1, GATA2, WFDC2, EIF5A2, LOXL2, GBA1, GOLGA3, POLR2K, SMC3, SPEM1, SFRP1, SPATA6, YTHDC2, BMAL1, CITED1, NEUROG3, PRM1, GAS6, KAT2A, BAG6, SOX18, HERPUD2, TSPAN8, KAT7, POU4F2, TTC21A, PSMB10, MALT1, TP53, CD19, RNF17, YY1, PHF5A, NBEA, JAG1, DNMT3A, PDILT, LMBR1L, TPGS1, EPHA1, SPATA31A1, GLI1, LRP5, WIPF3, POLR2E, PSMD2, SRRT, FZD1, PSMA8, YTHDF2, TAF6L, MERTK, TARBP2, CDK2AP2, ZFP41, MYC, OSR1, DNAJA1, CUL3, MEIG1, HSF2, MEIOSIN, SOD1, DPCD, CREM, KHDRBS1, ADAD1, PSMA7, HSPA2, CLOCK, HSPA9, SAV1, NOG, MST1, BOLL, CYP26B1, CCNI, ETV5, SPATA16, RNF43, RAD21L1, PCDH11Y, FEZF2, OAZ3, MYCBP, LGR4, BRIP1, CCNE1, NAP1L2, SOHLH1, ITCH, GPLD1, GATA3, SMARCA4, DMC1, MED28, HOXA9, TEK, GTSF1, ATP1A4, KIT, SART3, NOTCH2, NUDT21, PSMD8, PSME1, RPL10L, JARID2, MEI4, FGFR2, MED14, NIPBL, AZIN2, OSM, DAZ1, STAT3, MORC1, KDF1, SYCP1, SPATA2, CDK13, YBX3, VEGFC, DDX4, ZNF706, TERT, IFT81, SMARCC2, TAFA3, BCL9, BNC1, PSMA6, PIWIL4, ASPM, TDRD7, MECOM, FBXO5, VPS72, NDC1, XRN2, HOXB4, METTL14, GPM6A, SLCO4C1, TOPAZ1, SETX, RIF1, CDK12, PSME4, CDK16, ERCC1, FERMT2, CNOT1, CLDN11, SMC5, WNT3A, OVOL2, MORN2, RIMBP3B, INSM1, UFL1, GMCL1, KDM2B, ADAMTS2, PHF19, AURKC, CATSPERB, SOX8, PSMD10, SPATA9, GDNF, NANOS3, SPOCD1, SERPINA5, POLR2C, PSMD4, PSMC4, TBX3, M1AP, SLC2A14, VIPAS39, PLEKHA1, ABCB1, EZH2, PSMD12, HOXA10, ZIC3, DNMT3L, MOV10L1, SOX2, MTF2, PDCD2, ZSCAN10, ERCC2, SEPTIN2, ZNF281, SHISA6, CNR1, HNRNPD, SPRED1, IMMP2L, DMRT1, TSSK6, SPAG8, FKBP6, RGN, LRGUK, ZNF358, FSHR, AR, CATSPER2, GPRASP2, SOX9, SETD6, RAD51C, ADGRG1, MYBL1, ADCYAP1R1, LDB1, SMAD3, SFRP2, CCDC63, TBPL1, PSMB3, ACTL6A, TEAD2, SSTR2, TMEM14B, MCPH1, IGF2BP1, BAX, RARA, PAF1, PROK2, SCMH1, LMO1, MYCBPAP, WNT7A, ABL1, TEX19, C14orf39, NCOA3, HOOK1, RUVBL1, NR2C2, DEDD, CDYL, MYB, ESRRB, EIF4ENIF1, PAX8, ADAM10, TAF7L, CATSPER4, SPATA25, WNT9B, GGT5, SPA17, IGF2R, CRTAP, BCAP31, PIWIL3, MSX1, NUP62, GJA1, RGS2, KDM3A, MAK, CFAP157, DBN1, ATP2B4, TUT4, ADAM18, HSF2BP, SPEF2, SYNE1, ATAT1, LMO2, LIMK2, LTBP3, CCNA1, CRKL, ROS1, CREB3L4, MED12, PCDHGA4, ASF1B, HESX1, PELO, CTR9, PCM1
